Source: Rummagene, which extracts columns of genes from supplementary tables. Genes are given as human symbols even where the study used another organism, and not in the table's order.

Genes (429): AACS, ABHD15, ABHD2, ABHD5, ACSL1, ADGRG3, ADIPOR1, ADM, ADSS2, AGFG1, AIF1, AKAP13, AKIRIN2, AKTIP, ALPL, AMPD2, ANXA2R, APOL3, AQP9, ARAF, ARHGEF40, ASAH1, ASAP1, ASCC2, ATG3, ATP1A1, ATP6V0C, ATP7A, BACH1, BACH2, BBS10, BCL2A1, BCL6, BHLHE40, BIRC6, BLNK, BLVRB, BNIP3L, BST1, BTG2, C11orf98, C5AR1, CA5B, CAMTA2, CASP6, CBX4, CCR5, CD160, CD2, CD40LG, CD46, CD8A, CD93, CD96, CDA, CDC42, CDC42EP4, CDK17, CDKN2D, CDV3, CEBPB, CEBPD, CFB, CHI3L1, CHMP4B, CHP1, CHST15, CKS1B, CLEC12A, CLEC7A, CLP1, CLU, CMTM2, CNOT6L, COQ10A, COTL1, CPD, CPEB2, CPPED1, CR1, CSF2RB, CSNK1D, CSTF3, CUZD1, CXCL1, CXCL16, CXCL8, CYBB, CYP4F3, DARS2, DCP2, DCTN4, DDX46, DENND1C, DET1, DGAT2, DNAJC19, DOCK4, DOCK5, DSC2, DUSP1, DYNLL1, EIF1, EIF1B, EIF2B3, ELP4, ENTPD1, ERGIC1, ERVK3-1, ESYT1, ETS2, F10, FAM114A2, FAM171A1, FAM216A, FASTKD1, FBXO7, FCGR2A, FCGR2C, FCGR3B, FCGRT, FCN1, FFAR2, FLOT2, FMNL3, FOSL2, FPR1, FPR2, FTH1, FUNDC1, G6PD, GADD45A, GALM, GAS7, GASK1B, GBP3, GCA, GDE1, GEMIN5, GIMAP1, GIN1, GK3, GLT1D1, GLUL, GNA13, GNAS, GNB4, GNPDA1, GPD1L, GPHRB, GRINA, H2AC19, HAL, HBD, HBM, HCAR3, HCST, HERPUD1, HIPK1, HLTF, HLX, HMGN3, HOXB2, HPR, HSD17B7, ICAM1, ICAM2, IFFO2, IFNGR1, IL11RA, IL13RA1, IL1R2, IL1RN, IL22, IL7R, IMPA2, IRAG1, IRAG2, ISCA2, ITGAM, ITPRID2, ITPRIP, JDP2, JMJD1C, JUND, KCNJ15, KDM6B, KIF13A, KYNU, LBH, LCLAT1, LCN2, LGALSL, LILRA2, LILRA5, LIMK2, LIN7A, LMO2, LPCAT2, LRRC69, LY96, LYL1, MAP7D3, MAPK14, MAPKAPK2, MAPRE1, MARCKS, MCOLN1, MEGF9, MGAM, MIDN, MME, MMP25, MMP9, MMUT, MNAT1, MNDA, MPP1, MRPL18, MRPS17, MS4A6A, MSANTD2, MTURN, MTX2, MUTYH, MXD1, NAMPT, NARF, NCF2, NFIL3, NFKBIA, NIF3L1, NINJ1, NKG7, NME6, NPL, NVL, OGFRL1, P2RY13, PADI2, PAQR8, PARG, PDCD11, PDE4B, PECAM1, PELI2, PGD, PHAX, PHC2, PIGF, PIGN, PIK3C2B, PLAAT4, PLAC8, PLAUR, PLBD1, PLEKHG2, PNRC1, POC5, POGLUT3, POLB, POLE2, POLH, POLR1B, POMP, POMT1, POP1, PPIF, PPTC7, PRAG1, PSMC5, PTAFR, PTGER4, PTGS1, PTGS2, PTP4A1, PTPN12, PTPRCAP, PTPRE, PVRIG, PYGL, QKI, QPCT, RAB1A, RAB20, RAB5A, RAD54B, RAE1, RALB, RASSF5, RBM47, RBM4B, RELL1, REPS2, RFX5, RIOK3, RIOX1, RLIM, RNASE2, RNASEH2A, RNF10, RNF141, RNF144B, RNF170, RPUSD4, RYBP, S100A8, S100A9, S100P, SCYL3, SEC14L1, SEC61B, SEPHS1, SERPINA1, SERPING1, SESN3, SH3BGR, SHQ1, SIAH1, SIAH2, SIGLEC5, SIRPA, SIRPB1, SLC12A6, SLC25A37, SLC2A14, SLC2A3, SLC66A2, SLC6A6, SLC7A6OS, SMAGP, SMARCAD1, SMCHD1, SMYD4, SNAP47, SNN, SOCS1, SP3, SPI1, SPIN2B, SPIN3, SRGN, SRPRB, SRSF4, STAT3, STEAP4, STK17B, STT3A, STX11, STX3, TAF3, TANK, TBXAS1, TCEAL1, TCL1A, TEFM, TENT5C, TESPA1, TET1, TFDP1, TFG, TFRC, THAP11, THBD, TIGD7, TIMM9, TIMMDC1, TIMP2, TKT, TLE3, TLR4, TLR8, TMCC3, TMEM260, TNFAIP2, TNFAIP6, TNFRSF10C, TOMM40L, TOP2A, TOP2B, TP53INP1, TP53RK, TREM1, TRIB1, TSC22D3, TSEN34, TSPYL1, TUBB2A, U2AF1, UBALD2, UBASH3A, USB1, UTP25, VAMP3, VNN2, WDR1, WDR26, WDR89, WLS, WTAP, XPA, YBX3, ZBTB26, ZBTB3, ZC3H15, ZC3HC1, ZCCHC17, ZDHHC18, ZFAND5, ZFP3, ZFP30, ZNF140, ZNF232, ZNF248, ZNF253, ZNF260, ZNF280B, ZNF284, ZNF30, ZNF512, ZNF557, ZNF57, ZNF606, ZNF615, ZNF662, ZNF746, ZNF786, ZSCAN22, ZYX
Column: 40001_2019_Article_381.nxml--Conserved_genes
Caption: the incident and recurrent MI. In incident MI, 58 specific DEGs were identified (Table **3**)  Specific DEGs in incident MIACSL1INSCVNN1FCGR1BFCGR1CPKLRC2CYSTM1MGAMHCAR3FOLR3LOC100134822TDRD9FRG1KPKLRC3SLC22A4TMEM176AFPR2NOGBCL2A1LRG1MMP9PROK2IL1R2HSPC102LOC107985971HPPFKFB3PF4V1HLA-DQA1

Genes (28): ADM, ANXA3, AQP9, CR1, DGAT2, DSC2, DYSF, FFAR2, GLT1D1, IL4R, KCNJ15, KLRC4, KRT23, LMNB1, LOC400499, MCEMP1, NCF4, NFIL3, PI3, PLBD1, PYGL, S100A12, S100A9, SLPI, SULT1B1, SYTL2, TMEM45A, TXK
Column: 40001_2019_Article_381.nxml--Specific_genes

Genes (23): ACSL1, BCL2A1, CYSTM1, FOLR3, FPR2, HCAR3, HLA-DQA1, HP, IL1R2, INSC, KLRC2, KLRC3, LRG1, MGAM, MMP9, NOG, PF4V1, PFKFB3, PROK2, SLC22A4, TDRD9, TMEM176A, VNN1
Column: 40001_2019_Article_381.nxml--Specific_genes_1

Paper: PMC6607516
